Source: Rummagene, which extracts columns of genes from supplementary tables. Genes are given as human symbols even where the study used another organism, and not in the table's order.

Genes (9): AR, EGFR, FBXW7, GHITM, MTHFD2, NAMPT, NRP2, PBK, TFE3
Column: 12943_2024_Article_2095.nxml-Table_3-Cancer

Paper: PMC11367915
